Source: Rummagene, which extracts columns of genes from supplementary tables. Genes are given as human symbols even where the study used another organism, and not in the table's order.

Genes (23): GPX1, MT-ATP6, PCK2, G6PC1, SOD1, SLC2A4, HMOX1, GAPDH, MT-CO2, LDHB, SLC2A1, COX5A, CAT, NQO1, GOT1, SLC25A12, MDH2, LDHA, GOT2, TFAM, GCLM, MDH1, SLC25A11
Column: mmc1.docx-1-Target_genes
Caption: Multimedia component 1

Paper: PMC10519833
